Paper: PMC8782569
Source: Rummagene, which extracts columns of genes from supplementary tables. Genes are given as human symbols even where the study used another organism, and not in the table's order.

Column: elife-73012-supp1.docx-1-Gene
Caption: TaqMan MGB probes (Applied Biosystems, Foster City, CA) directed against ORF1ab and N genes (**Supplementary file 1a**)  Supplementary Tables.1a. Primers and probes used to detect SARS-CoV-2. 1b: Primers used for qPCR of human genes. 1c: Clinical characteristics of patients according to IFIH1 rs1990760 genotypes and dexamethasone therapy. Values are shown as absolute count or median (interquartile range). PBW: Predicted body weight. NIV: Non-invasive ventilation. PEEP: Positive End-Expiratory Pressure. *p-values calculated for proportion over the number of intubated patients
Genes (5): STAT1 GAPDH FOXO3 STAT3 IL6
